Paper: PMC5301337
Gene lists read by software from the paper's tables and supplementary files (Rummagene). Names were converted to human gene symbols, whatever the organism studied; row order is not kept.

Column: 12885_2017_3103_MOESM1_ESM.xlsx-Table_S1-Unnamed_1
Genes (27): VCAN, CYP1B1, PCDH9, FCRL1, H1-2, DEFA1, SOD2, DEFA4, TF, MMP9, ANXA3, MPO, S100A8, LYZ, AKR1C3, VCAM1, KLF4, CYP4F3, P2RX5, EPCAM, CXCL12, CEACAM6, TUBB1, LTF, SELENOP, CTTN, CSTA

Column: 12885_2017_3103_MOESM1_ESM.xlsx-Table_S2-Unnamed_1
Genes (1501): HADH, OLFM4, RPP40, NDUFAF1, PRKD2, AP2M1, RRBP1, KAT2A, IER2, CPT1A, DICER1, BCCIP, NFIL3, USP18, UCHL3, PREPL, CD1D, HDLBP, TCF4, DNM1, CALML4, CLEC11A, TENM1, GPNMB, FGFR1, PLK4, ORAI2, ELP4, TNFRSF10C, BARD1, PXMP2, REEP5, ZCCHC2, PLSCR1, LGALS2, GSTM5, FBN2, HACL2, RTN1, LIMK2, BBOF1, WAPL, OIP5, AGAP1, TENT5A, BCAT1, KCNS3, GCA, ARMCX1, PDZD8, CRISP2, CCDC47, MRPS14, FECH, LIMCH1, CTTN, TUBA1C, EREG, TRIP13, KPNA2, ASB9, PHGDH, TGFBI, ETV5, ROBO1, PFKFB3, ANKRD6, POP7, SMC3, LYZ, TRMT11, PER3, LYN, RBM47, PLSCR4, NDUFB3, CSRP2, PNISR, TTK, PPBP, ACACB, ALDH5A1, PRDX4, TPM2, RNASEH2A, IL18, CLCN4, DIP2A, CORO1C, ANP32A, NLRP3, SELENOP, EFEMP1, METTL5, TRA2B, DSCC1, LGALS1, CLEC5A, CACYBP, CD36, PRKDC, SUGP2, NCF4, TMEM14B, EPRS1, KYNU, POLE2, ZC3H14, PRKAA1, H4C1, VEGFC, RPS27L, FGR, CREBL2, SLC27A3, CYBC1, TREM1, S100A9, IFNAR2, HSD17B6, GNPDA1, COQ2, PAM, TCF7L2, RANBP1, OSBPL1A, TOP1, TRIM10, RITA1, LEPROT, COTL1, CCPG1, CYBRD1, RRAS2, TNS1, TMED3, TROAP, NME1, SPINK2, CKS1B, METTL3, CASP8AP2, DST, SLC36A1, HK1, BCAR3, LYST, BID, SYK, HOMER1, RPRD1A, PRKACB, RRM2, VPS45, ELOVL6, GNS, CA1, SF1, HBB, ITGA2B, GYPC, FAHD2A, MRPS17, FABP4, TRIM14, PCP4, CEBPB, AKAP7, NIT2, GADD45B, TRMT1L, RNASE6, WIPF1, EIF3B, CPSF6, YIF1A, CTSC, VPREB1, TMEM38B, MORC4, DSTN, SLC35G2, IFT25, PLPBP, SLC33A1, PDLIM1, TOR1AIP2, HBD, TNFRSF21, TMF1, TENT5C, DNAJC9, GSS, KIF20A, SERPING1, CD14, ACSL6, NREP, HDDC2, BLVRA, SFXN1, C1orf54, UPP1, PLEK, PDCD6, QDPR, TRAPPC10, CD164, ACYP1, NPM3, OGFOD3, CEP55, KBTBD11, UBE2E1, PIAS2, DPYSL2, SAR1A, MLF1, MARCKSL1, PLXNB2, THEMIS2, LAMP2, CXCL12, PRKAR2B, SV2A, SAMM50, HNRNPM, ADAM9, ACSBG1, NPL, B4GALT5, STAG2, POLA1, PHYH, IPCEF1, RAD51, HERPUD1, LDB2, CLC, MCAM, GNA11, DNAJC15, ADI1, SPIDR, MMRN1, PMP22, HOMER3, HPS4, PBX3, TMEM14A, NDUFA8, SNRPD1, HPSE, PSAP, LAMP5, GCFC2, IGSF6, UNC13B, CUX2, ALDH6A1, ECHDC2, RRP1B, CCT6A, TUBA4A, ENAH, NFE2, PTK2, AQP9, SEMA3F, MID1, HSBP1, MCTS1, CRISP3, CD86, POLE3, TUBB, CCNB1, TSPOAP1, DNAJC12, APAF1, TPP1, FNBP1L, ABHD2, RNASEH2B, BUB1, KIF2C, KHDC4, HMGA1, ASNS, FOXO3, TFDP1, MCTP2, ST3GAL6, ERH, MT2A, E2F3, RAB2A, RPS4Y1, CTSS, NEK3, ATP6V0E1, NDC80, ANK1, RAB27A, SPTAN1, RRAGD, LAPTM4B, MECOM, CDC7, BPGM, POLE, CTSG, PKLR, HIBCH, CDC42BPA, MKI67, SLC16A1, UBE2J1, TACC1, MKKS, ABCG2, SERPINE2, ABCC1, HPF1, CEP76, SLC25A37, KIAA0930, SMC4, RTL8C, RAD54L, ABCA5, CSF3R, SMS, CSNK1D, SCCPDH, CEBPA, ORC6, AQP3, IL1RN, MGST2, NAA35, COA3, MNDA, IGFBP3, AKAP13, EFNA1, ICAM3, CDK1, CYTH1, RHAG, MAPK14, TYMS, TMT1A, EPHB4, EPB41L2, CISD1, COL1A2, GPM6B, ALCAM, DEFA4, HNRNPA0, SPATS2L, AKR1C3, IGFBP7, PLCB4, ARPC5, XPO7, PSMD13, LCN2, DCTPP1, ZKSCAN1, TMED10, GNA15, HGSNAT, COMMD8, INTS7, CSF2RB, ASB13, PTPRE, NEDD4L, MCM10, OAT, FANCI, ASPM, HMMR, CACNA2D3, QKI, ASS1, SV2C, EPCAM, EFEMP2, SSR1, SLK, HIKESHI, EIF1AX, SAP18, MYL4, PRDX2, KCNJ2, TPGS2, ACADM, LUM, AAMDC, CLGN, CDC27, MXD1, SLIRP, FOXM1, SLC39A14, CDH1, SC5D, MRC1, ALDH2, LYSET, BRD4, SGCE, ATP6V0A4, GYPB, SPP1, SSBP1, FSCN1, SDC4, CTSL, NID2, CTNNAL1, JCAD, XK, NBAS, USP46, RAI14, ACTL6A, VAV3, CTDSPL, ZMYM2, H1-3, FABP5, GAPDH, LAT2, RAB7A, WIPI1, ATXN1, AMOTL2, GHR, PROM1, AURKA, TJP2, CAST, PCCB, DUSP4, NEMP1, KIF23, PNPO, ANXA2, AGL, LPCAT1, PALLD, FKBP9, ST18, DEF8, GOLGA8N, PLOD2, SNX10, SAC3D1, FERMT1, STAB1, LAGE3, SKIL, SF3A3, MNS1, CLEC4A, IL1R2, ASAH1, HSPA13, CSRP1, NAIP, SHQ1, NOTCH1, TAOK1, LHFPL6, CYP2E1, S100P, SRPRA, IVNS1ABP, DDB2, KRT1, NUP43, CLIC2, NQO2, MFHAS1, ANO10, MRPS18A, PA2G4, NIPSNAP2, TBC1D12, E2F8, TCF3, PUS7, CPPED1, ATP6V1D, PPA1, PACS2, GM2A, PLPP3, UNG, SEC63, CEP43, SLC14A1, SMC1A, GABARAPL1, KCNJ15, ATP9A, SORL1, ALAS2, EIF1AY, PPIC, NDFIP1, ARHGEF12, LMNB1, CDKN2C, SPTA1, IPO7, SMC2, GTF2H1, MMP9, CYFIP1, PRPS2, DLC1, EFCAB11, FEN1, TUSC3, PDSS1, ZBED1, WDHD1, GREM1, CYBB, VWA8, MACIR, SCD, FANCG, P4HB, RAD54B, NACC2, ID4, RLIG1, ADARB1, VASH1, SORT1, ITGA4, CCNE1, INPP4B, SLC35A5, SLC30A1, CEACAM6, ARHGEF6, RIOX2, NET1, CKAP4, DEPTOR, FTO, CAT, EDRF1, GTSE1, IRAK3, GYPA, MICAL1, GET1, FZD5, METTL13, FUBP1, GALNT12, FBXL15, FCHSD2, ZMAT3, CD163, HIRA, KTN1, IGLL1, STK3, CHRDL1, FCGR2A, STIL, HSD17B4, TRAP1, COL3A1, ERO1B, DLG5, OLFML2A, GRSF1, INHBB, EVI2A, AK6, PEX3, PCGF2, PIN4, FXN, PF4V1, LDB3, SACS, PKP4, CORO1A, CHN2, TMEM97, APOBEC3B, THYN1, MANSC1, HLTF, CPNE3, DYNLL1, APLP2, SRI, NPY, SEL1L3, SLC11A1, SDHC, EPAS1, BCL11A, DENND4B, ZNF467, CTBP1, TOM1, CEP57, MRPL13, PLS3, GMPR, CEACAM8, CSE1L, NDUFB6, DLGAP5, PIEZO1, DARS1, ESPL1, MELK, MYOF, SFPQ, CYB5A, NCF2, S100A12, SUCLA2, TIMP1, PARD3, AK2, HAT1, CXCL2, STXBP1, PPIF, SEH1L, CACNB2, CPVL, STMN1, KIF18A, GALNT11, NFIB, SMURF1, MTDH, PLVAP, CENPN, SPDL1, GART, TIAM1, ALDH1A1, MBIP, C1QBP, MCUR1, CHAF1A, POLQ, MAST4, TRA2A, FGF13, GSTA4, RACGAP1, CPOX, BSPRY, LSM6, TSPO, IER3, SMCO4, VEGFA, SCARF1, FKBP3, FRY, SHTN1, UBE2L3, MED4, TFPI, FAM13A, BEX4, TRIB1, PTER, RHOBTB3, SRGN, MRPL16, QPRT, AGK, KANK2, BAG3, PFAS, CDH11, EIF5A, FBXW7, CDC6, GPX1, ETFA, ZNF331, STOM, LTBP1, TFRC, HMGXB4, HLA-DRB4, ANKRD11, SERPINB1, MLLT10, SSB, IMPA2, ADD2, NRP1, PTX3, TBC1D31, FCN1, PTPRD, HSP90B1, CKLF, MAGT1, CD5L, PAPSS2, DCN, PRC1, MTREX, CAD, B3GALNT1, PLEKHA5, S100A8, HS2ST1, FGL2, NEK2, ACTR2, SORD, NUP210, GYG1, ZNF32, CCT7, BCL2A1, ANP32E, BRD2, WASF1, SLC18A2, CYP4F3, CETN3, RAPGEF2, H2BC3, HACD1, ACSL3, HNMT, HNRNPAB, MCM6, USP36, ITIH3, ARHGEF3, AIF1, PSMD12, ARG1, GALNT6, STK38, TACC3, TYROBP, CD59, ISOC1, TRAF4, MAGEF1, IGF2BP2, TMEM106B, DONSON, APBB2, LUC7L3, RIDA, TNPO2, SLC19A2, RPL39L, CPA3, NBR1, ATAD2, LXN, CRTAP, NR2F6, TIMP2, GALC, FH, FMO3, ALDH1A3, TF, SKIC8, HSF1, G0S2, LMO2, RAB40B, RFWD3, TFDP2, TFEC, GATM, KLF9, MTHFD2, CAV2, A2M, SPATA20, ACTA2, PECAM1, SYNCRIP, GOLGA4, VCAN, NUSAP1, SNCA, NETO2, RUFY2, TPBG, CMAS, GADD45A, FAM216A, CDK14, PRKCA, RNASE2, FN1, TOB2, PTH2R, UBE2C, LPP, TRIM58, MED16, PRG2, SPCS2, ELANE, TECR, ERMAP, MGST3, AUTS2, ASPH, PRMT1, EIF3J, DHFR, BEX3, ASF1A, IL1R1, YARS1, YEATS4, FLNB, PPP1R16B, PYGL, ZDHHC14, TTLL12, RPS11, CLN5, SLC5A3, LANCL1, SRR, FAH, PEX2, SYT11, MAFF, EPS8, TMEM254, CALD1, CENPF, WWTR1, AKR7A2, EHBP1, TMX1, FYN, SLC7A1, ABCC4, RNASE4, SLC22A4, HDGFL3, MYBL1, NUDT15, FHL2, MAF, ALDH7A1, APH1A, PDHA1, MAD2L1, KLHL7, COCH, RNF130, POU4F1, CLTA, TAL1, PTPRF, RSU1, CCNB2, SHMT2, MEF2C, PDGFC, CAV1, TNFSF10, NME7, GRAMD4, CHL1, SERPINB6, WARS1, U2AF1, LMNB2, MSR1, LARS2, SERPINB2, CENPM, SLC31A1, STK39, ECI2, TOX4, BASP1, PROCR, MYH10, DDX19A, MAPKBP1, RAD51C, TPX2, SRRM2, RCBTB2, SUN1, SLC35E3, IGF1R, TUBG1, FARP1, DDX3Y, UBE2E3, NECTIN2, DUSP7, NMU, OBSL1, SELENBP1, PPM1F, VNN1, WDFY3, DPAGT1, RPA1, IGFBP5, DLAT, ZNF107, LSM5, PLXND1, MAP3K5, SLC1A4, MTHFD1, THSD7A, JPT1, PRUNE2, MRPS30, THBS1, TALDO1, NANS, MTX2, SHCBP1, PPT1, DCPH1, H1-5, FAM162A, ACAT1, RAD51AP1, OPA1, IL18RAP, MSH2, CDC25C, GALNT3, CHEK1, BCKDHB, GJA1, APPL1, SLC43A3, CLEC2B, MLC1, CYP1B1, KIF1B, PON2, ADGRE2, CDK4, PAXIP1, GLUL, PLCB1, NCAPD2, PCLAF, LTF, QTGAL, UGCG, PSIP1, PRR11, DENND3, ACSL1, MINPP1, DPEP1, FIRRM, SKP2, ACP1, KIF15, PF4, SPAG5, C1S, VAMP4, ATRX, FOCAD, SPARCL1, CTSE, CXCL9, PCCA, FPR1, RBPJ, PPM1H, ERAP1, BRCA1, PKIG, TRAK2, PROS1, NPRL3, MRPL15, FBXO5, PTPRG, PBK, LSM7, ATP8B4, ACOT13, NUCB2, DHTKD1, EIF2AK1, HBEGF, TST, NASP, PTTG1, SEPHS1, TXN, RXYLT1, ITGAV, AHSP, COMT, CSNK2A1, MSRB2, STEAP3, TNFRSF1A, FBN1, ADH5, KIF13A, TESC, CCNE2, GINS3, PIGK, CD34, ATP6V0D1, SPART, ANKH, CDKN3, MRPS31, MTUS2, PAICS, SAP30, ERLIN1, PHB1, CENPU, HEBP1, NEK1, TIPRL, NARF, MRPL19, EPS15L1, CKAP2, C16orf95, HSDL2, CREM, TRIM24, TNFRSF1B, INHBA, ECM1, UAP1, PGLS, AHI1, TIPIN, SDHAF3, DDX17, KIF18B, POLR2E, CASP1, ECPAS, CA2, ALDH3B1, CAMSAP2, F2R, TNFAIP6, DTL, PHLDA2, KCNH2, ACTN1, TFR2, PLAUR, TBC1D5, LYRM4, CYTL1, CSGALNACT2, TDP1, MYBL2, CSTA, AKR1C1, NME4, PHACTR2, NIT1, NXT2, TMPO, LCP2, OTULINL, NCAPG, MAPKAPK3, AHCY, G3BP1, GGH, VRK1, TXNDC9, ARL3, RB1, YME1L1, UPF1, ITGA6, NINJ2, DNAJB6, PCMT1, PLIN3, QPCT, RIMS3, GCLC, INTS3, NAV2, MYO5C, MXI1, SCO2, ITM2A, GAB2, PSMD10, PTPN22, PRIM1, HIRIP3, PTCH1, MOSPD1, TSPAN7, CTNNA1, NUDT3, DNPH1, CYB5R2, MAT2A, SORBS1, MIS18A, RAB11A, CENPQ, PTGS2, CHEK2, HSPA6, NEIL3, TP53, MUC4, NIBAN1, VLDLR, PTPRN2, PSRC1, TK1, EXO1, AKAP9, FEZ2, EPB41L3, CTSB, MCM5, C9orf40, NCAPH, APP, GPSM2, HTATIP2, GALNT14, SRPRB, GPX2, EOGT, SPRED2, SNRNP25, KDELR2, FTL, AKIRIN1, CTPS1, RFC5, SLC26A2, HSP90AA1, NRXN2, KIF11, SPARC, CAPN3, NXN, ENOSF1, DMXL2, TACSTD2, CALR, ATP6V0E2, UBR7, MCM4, ADD3, PDE4B, AMMECR1, PLAGL1, TMCO1, IGF2R, SMYD3, LAMB1, LGR4, PTGS1, SLCO3A1, TMOD1, SPTLC2, FHL1, MICAL2, RTN3, PTGER3, MRPL58, FYB1, CYLD, RERGL, COL6A3, GAS2L1, HDAC2, ZNF721, KIF14, MT1X, CEACAM1, CXCL8, ATRNL1, MTHFD2L, FGFR3, TPM1, ANXA1, BCL2, BLVRB, KIF4A, SIGLEC15, SLC6A8, FAXDC2, PPM1B, ABHD3, PLA2G12A, TCN1, PRDX3, TCEAL9, BRIP1, BCR, FCGR3B, ACAA2, NOC3L, VDAC1, APOLD1, PPA2, SPA17, GTF2H5, MREG, MCM3, FKBP1B, MS4A4A, RHD, PSMG1, ITSN1, SYNGR1, LANCL2, ZNF573, H2AX, KLF1, TNFRSF10B, PLAC8, FSTL1, GOLGA8A, GINS2, PTPN7, EPB42, SGSH, HMGN5, KLF10, GRB10, IDH2, SEC14L1, ZBTB43, RAP1GAP2, CCNA2, ATP10A, FCER1G, YWHAB, MS4A6A, TUBA1B, UBE2V2, TSPAN5, HSD17B12, GINS1, DRAM1, PIP5K1B, SPON1, NUP50, MCM2, RIOK3, TUFT1, TNFAIP2, CENPE, OXCT1, DIAPH2, SPTSSA, ATF5, WLS, CLEC4E, PRKAR1A, DENND1B, NDC1, CKS2, GPX7, CD96, TOP2A, TBXA2R, PARVB, NHERF1, SMPDL3A, RAB31, CREG1, CCND2, TM7SF3, WDR41, SOD1, PPAT, CEBPD, ADGRG1, TCEAL4, LCK, TMEM135, COG4, HMGB3, PPIG, WWOX, BUB1B, COMMD4, PTTG1IP, RALBP1, FAR2, MEST, PGM1, PLXNA1, SUCLG2, WRN, DSG2, DYSF, KCTD3, PELI1, GSTO1, PRKX, BCL6, RRM1, STAT1, PCNA, KCNJ16, MACROH2A1, HSP90AB1, DPYD, MPO, LACTB2, IL6R, ENPP4, ECT2, FXYD6, TCF25, HELLS, PADI4, NID1, PRR5, CST7, SLC7A5, SLC38A6, ARHGAP6, VDAC3, SDF2L1, SQOR, USP1, NUCKS1, CFD, PPIB, TIMM13, DGAT1, ZNF512B, TMCC2, ZFY, ALDH3A2, RGS13, TASOR, ADK, DERA, LAMA3, UROD, MYT1L, RGS10, NUP37, LDAH, NDUFS7, VCAM1, RFC4, LEPROTL1, FANCL, MAP7, KLF11, DNAJC6, ICMT, PSMB9, SH2B3, ORC5, NINL, FAIM, GPR171, ARHGAP19, TLE3, ADGRG3, ANXA3, NAMPT, MS4A3, APOO, PGAP1, FCER1A, DYNC2LI1, NSDHL, ATIC, TCFL5, GSTM3, HAUS7, TUBB2A, RFC3, MRPS18B, RPAP3, CLEC7A, GPR137B, RANBP2, PLBD1, RFK, PLIN2, SAMSN1, CLNS1A, DUT, PSPH, PSTPIP2, APMAP, TNFSF13, DNMT1, STX3, ACVR1B, TMA16, COX11, ZCCHC24, ARHGAP22, MCM7, BIRC5, SLC2A3, RAB20, LGALS3, ADNP2, CCN1, EID1, ARPP19, GMNN, ZWINT, FEM1B, TIMELESS, CSTB, MACF1, ERI2, SCAF4, GMDS, PSMD14, MYO1B, TTF2, CDT1, SLC25A21, PRDX1, SLC4A1, GAD1, H3C2, MAFB, HBS1L, HPRT1, NUDT1, MYLK, GCLM, HCLS1, EPOR, PDXK, RMI1, TIMM8B, SFN, ZNF185, SPC25, ADGRE1, LITAF, ACOT7, MARCKS, DAD1, SGCB, ANKRD46, TUBB3, LPL, SLC39A8, RBL1, HAL, APIP, HMBS, WT1, EDNRB, BTBD3

Column: 12885_2017_3103_MOESM1_ESM.xlsx-Table_S2-Unnamed_10
Genes (1185): PYCARD, ITGB7, PDE6D, ARHGEF10, MED6, NR1D2, RCAN1, PTPRK, MGAT2, P2RY14, CYP46A1, PPP2CA, KRAS, TLE4, NMT2, RAB14, HPGD, CD200, ADRB2, EFNB2, MPPED2, FOSL2, FRMD4B, PFKP, DNMBP, SWAP70, EFHC2, GPR17, KHNYN, TACC1, TMPRSS15, SIDT1, GNAI3, CCL5, YBX3, KDM3A, RGS2, SOCS6, RTP4, DDX60, AMIGO2, ZNF443, H2BC12L, ADAM10, MBNL1, LRIG1, SPRING1, CKMT2, CFLAR, PKD2, ANO1, IQCK, SFPQ, IGF2BP3, TTN, DNAJB14, GIN1, S100A10, CDKN1B, ADCY7, ZEB2, APOL3, TFAM, PNP, NCOR2, ASAP2, RHOH, GAS1, PNISR, ZNF10, TOPORS, DNTT, RSF1, TTC33, FAM171A1, BANK1, NT5E, PDE3B, PRDM2, COBL, PDGFA, LBH, PVRIG, ABCA1, PTPRC, GZMA, NIP7, RIGI, PCF11, DENND2D, GSE1, MYH3, ALOX5, SLC46A3, OAS2, PDGFD, CYRIA, POU4F1, DIP2C, GDF11, XBP1, WFS1, IRF9, IFITM2, MACF1, LRIF1, PLXNC1, HIP1R, TRAT1, MAP3K8, CYP2R1, CBX1, CRLF2, NIPSNAP3B, SLC31A2, GALNT2, PLAGL2, PAPOLG, GPRASP1, SPANXB1, SHFL, IL2RA, OSER1, CD52, CLMN, TENM4, BCLAF1, ZBTB18, ELOA, HNRNPD, SKAP2, PDE8B, SH2D1A, EDRF1, CD69, TBL1X, SRSF8, F2RL1, MBNL2, KLF2, CD22, SYNM, PGGHG, IKZF5, PNMA1, P2RX5, FLT3, B3GNT2, PTGER2, ECM2, PRPF39, ARFIP1, CDV3, CDKN1A, MGA, EAF2, ATF3, TAF1A, LIG4, RRP15, RRAS2, NUDT11, COL5A1, FCRL2, CYTH4, H2AC8, IDS, BAALC, TCL1B, CAP2, SSBP2, AEBP1, CLEC2D, IMPACT, UBE2D4, HOPX, STK32B, GPR18, SON, TBC1D4, IER5, VCPIP1, TNIK, MIS18BP1, FAM3C, NPTX1, GNG7, PURA, HIPK1, LONRF1, TMEM131L, TGFBR2, MAX, NEDD9, SETD6, RIPOR2, GMCL1, LTN1, ISG15, FGFR1, IQGAP1, TOX, DCLRE1C, SOCS2, CNN3, DBI, CYTIP, KCNK12, RBM3, GALNT7, STS, ZKSCAN7, CCDC88C, CHFR, KCTD12, ALMS1, GLT8D1, MTCL1, SLC12A6, BAMBI, SLC12A2, CCNG2, KRCC1, TUBB6, STIP1, PCDH9, SUPT7L, NIPBL, FBXO11, ATP2B4, RPS6KB1, AKT3, PPP3R1, EIF1, MALT1, DDIT3, TIGAR, ARID5B, ARHGAP24, CLK1, HMHB1, PRKCB, SGK1, APBA3, H2AC6, CCN2, TPST1, ID2, ATF7IP, MAP4K3, XAF1, ZNF292, IQCE, H2AJ, ZMYM5, ZFP36L1, BTG2, RAPGEF5, DAPK1, RALA, ULK2, BTN3A2, RNF111, ITGA4, DYRK2, CTBP2, GCH1, TRA2B, IFI44, CYP2C8, BACH2, JUN, ATP2A3, RB1CC1, GRB14, GSPT2, GSDME, DYNC1LI1, BAZ1A, NELL2, KIFBP, RP2, TASL, SEMA6A, PARP8, IFIT3, LGALS3BP, ALDH8A1, MSL1, CLIP2, NCOA3, RAPGEF2, AREG, IRF1, LDOC1, ELL2, ZNF268, STK17A, MSX1, TTC9, DKK1, RPL37A, AP1AR, ABAT, IFIT1, MPRIP, SMAD1, HLA-DQB1, MDFIC, SCML1, HK2, JMJD6, GNAS, PDE4D, IL13RA1, ARHGAP29, RNF11, S100A4, NR4A2, ANXA5, MCUB, KCNMB4, SECISBP2L, GABPA, TNFSF4, AIDA, CSRNP2, FOXO1, CD48, CHD1, SUN1, ACSL1, NRXN3, GBP2, TRIP11, URB1, KAZN, CHD9, SLC61A1, RUBCNL, CYLD, CDC20, MYC, LMF1, CDS2, ZBED5, PTGDR, ERAP2, ACKR3, VEZF1, DLG1, TIPARP, SYT11, IKBKB, RASA1, ZNF302, LRRC8D, VCPKMT, CNTRL, BMP2, TRAF5, CCNA1, PDE4A, SMARCA4, IRAG2, SYT1, FCMR, ZNF423, ENO2, CHST2, ZNF318, PPP4R3B, EFR3A, CEP68, SPTBN1, C6orf62, ZNF267, EGLN1, C11orf71, PKIA, PRR5L, MEF2C, PIBF1, OPN3, OTUD4, GCNT1, DCHS1, N4BP2L2, ZNF75D, PHLDA1, PANX1, KMT5B, YPEL5, TNS3, PLCH1, PXDN, GABPB1, MAGI2, BLZF1, GLUL, MEF2A, ZFP36L2, KDM6A, ETNK1, CDKN2AIP, APBB2, ZBTB11, ZNF7, HERC5, ENDOD1, PTPRO, EIF5, ZNF571, H4C4, EWSR1, BACH1, MAN1A1, AFG2B, NPC1, CIITA, BAG4, TSLIG3A, GMFB, HRK, OSBPL3, ARHGEF18, MYNN, RNMT, SYNRG, PIK3IP1, RAB11FIP1, TAB2, RBMS1, GSN, HMCES, SLC2A3, RBM39, SPATA2, DUSP1, LILRA2, MTSS1, HLA-DMB, BBX, EDEM1, MYO10, CD28, HHEX, SINHCAF, KLRB1, PAXBP1, AKAP12, F13A1, WWC3, INTS6, CD9, HCAR3, H4C8, KLF3, NBEA, GUCY1A1, DSE, NEB, RNF6, RHOQ, MRFAP1L1, RALBP1, PHF20, ZHX2, RSBN1, PRKCQ, YTHDC1, TOB1, BRD3OS, N4BP2L1, SLC35A2, ERG, ELF2, CDKN1C, TGFBR3, TNFRSF17, SOCS1, CD40, TMEM158, FASTK, FERMT2, PRKCH, GNG11, LILRB2, PAFAH1B1, MIA3, PTP4A1, TMEM185B, RSAD2, THAP1, ADCY9, ZBTB16, FEM1B, ABCG1, TRAF3IP3, UBE2G1, SYNCRIP, H2BC9, TRAK1, CLK4, NGRN, ZFR, BICD2, TSPYL5, CDKN2A, CD24, ROCK1, FRYL, IFRD1, SRSF7, NFKBIE, SLC2A6, ZNF586, CCDC81, PRELID3B, HEY2, CASP8, KLF4, PTPN6, TOGARAM1, PTGER4, RANBP6, IRS1, ZBTB43, SLC35F5, DHRS3, S1PR1, PRKCZ, CXCR4, S100A6, SOX11, CYFIP2, ZFAND5, TCF4, TMED2, RIPK2, LEF1, DUSP10, DIAPH2, PTPN12, RPS6KA2, GNLY, CD2, RHOBTB1, SPAG16, SESN1, KATNBL1, GLIPR1, PPP1R12A, TPD52, TSC22D3, NOTCH2, ASB7, CLIC5, SPAG1, SOCS5, TKTL1, IGF2R, IRF8, ATP5F1C, PIK3CA, ZSCAN16, C21orf91, GNPTAB, KLHDC10, FEM1C, LPXN, ARID4B, BCL7A, MSMO1, CD3D, ELK4, TMEM70, PHF14, CDH4, BCL10, SIK1, GGPS1, SNN, ENPP2, IRF7, MLXIP, ELL3, IFITM1, NLRP2, SDC2, LEMD3, EGR1, KLRD1, ZNF329, SPRY2, WDR19, WTAP, ANKRD12, SETX, CHST15, RIN2, RNF113A, ZNF134, NRP1, CDC42EP3, IFIT5, YES1, TMEM260, LPAR6, RMND5A, H2BC12, DNAJC24, FHIT, TNF, PIKFYVE, FST, METTL18, TNFSF10, PMAIP1, CITED2, ARL4C, RGL1, NRAS, GAB1, CRIP1, SPOP, BZW1, TXNIP, LPP, PAX5, AGGF1, TWF1, BLNK, GIMAP6, TCF25, NR3C2, JAKMIP2, VPREB3, RRAGA, ADD3, QRSL1, BMP2K, KBTBD2, INSR, AHNAK, VIM, BRIX1, PLEKHF2, DDX3X, STAP1, H2BC5, GRK5, ARHGAP5, RAB9A, H1-10, F3, RAB22A, ARIH1, LGR5, PDS5A, RNF125, TP53BP2, CD79B, MTUS1, HLA-DPA1, RESF1, LST1, DSC3, OSTM1, NFKBIA, STAT4, CRIPT, TTC28, DCK, CPM, NLGN4X, KLHL2, FAM149B1, CEMIP2, TNFAIP3, PPP1CB, KANK1, ACVR2A, YME1L1, CD44, CHORDC1, PRMT2IP, KLF9, DUSP2, TNFRSF21, CCNL1, ARL4A, PHF3, RGS16, RGCC, CREBZF, SOX4, ZNF146, GADD45G, SMAD7, RASGRP1, FOSB, DMXL1, ICOSLG, LDLRAD4, CCDC186, EMP1, EP300, TMF1, OPTN, LIPC, BAHCC1, CNOT4, SLC4A7, KLHL11, TDRD7, TOB2, ARHGEF40, KLF8, TACC2, CD27, EIF2S1, ALOX5AP, KCNA5, SYNE2, HIVEP1, NMRK1, TRIM38, FMR1, PEG3, SMCHD1, GZMK, AFF1, SUPT3H, KHDRBS3, SAMD4A, EHD3, SELENOT, UTP25, PAPOLA, NCOR1, DUSP6, SLC2A5, SP3, DOK5, PELI2, SMAD3, RAB33B, RCBTB1, ITM2A, NR4A3, PNPLA4, PYROXD1, CBLB, RBM48, PLCG2, C3orf52, PEX13, ABLIM1, YWHAZ, TRIM22, BHLHE40, ATP6V1C1, GUCY1B1, STK17B, FOS, STAG3, MYRIP, LY75, FAT1, IL7R, PCLO, CD3G, DNAJA1, MS4A1, MTF2, LRRN3, KLF6, DUSP5, UGDH, RPS6KA3, CA6, FBXL4, DOCK9, TGFB1I1, CRNKL1, BTG1, SART3, SH3TC1, RAB29, NSG1, IRF2, SLC38A2, CFAP20, IL21R, BTN3A3, NFE2L2, CX3CR1, SELL, SLC38A1, TIA1, MGAT5, OGT, LZTFL1, SPON1, STAT1, KRABD4, ADM, ATG14, GATA3, ELF1, NCK1, ADGRA3, ETS2, C6orf120, MTMR6, NRIP1, RSRC2, CCR7, SLC15A2, USP9X, TSC22D2, FZD6, PDE8A, DEGS1, CSGALNACT1, ATF4, ZNF451, MCL1, JMJD1C, TAF1D, PIK3R1, TMEM243, TERF2, GIMAP4, ZNF232, RAB8B, ZC3HAV1, TEK, DIPK1A, TFEB, ZNF117, BLK, DACT1, IFITM3, CHPT1, RAG1, CHST12, ZFX, PHLPP1, DNAJB9, SRSF10, TBC1D16, EZR, AHR, TASOR, SLC35D1, IL1RAP, DR1, RAP2C, ZNF529, SMARCA5, ATM, HIVEP2, MYB, DENND4A, DTX4, PPP3CA, PRF1, ARPP21, HEXIM1, NDRG1, ARMCX2, ADAM19, MDM2, SYNJ2, ODC1, E2F5, MN1, TSC22D1, ZBTB1, MORC3, TRIM2, ZNF574, IFI44L, PHACTR1, PTP4A3, GABBR1, PPP1R16B, RUNX3, ZNF43, ITPR1, ANKRD28, CDC42, IL10RA, CDK14, GNAI1, CBFA2T3, PLK2, HAUS3, CCDC6, MBP, LMNA, TRIB2, CD86, RIT1, FCGBP, GFOD1, TMED5, ZNF14, SLC27A2, ZBTB10, ITPR3, TAF7, ANK3, ZMYM2, GCHFR, TMCC1, FLRT3, AGO3, ZNF281, HBS1L, HMBOX1, FYN, HGF, HLA-DQA1, SLC35D2, PIK3C2B, ABCB4, EHD1, RAB1A, SAMHD1, RHOB, RLF, ZNF45, FLT4, H2AC17, KDM5D, OGFRL1, UBL3, LDLR, SH3BP5, GAS7, DAAM1, PNRC1, KMO, CCNT2, ARHGAP32, CHD7, LY86, GSAP, EIF2AK3, SQLE, H1-4, DENND3, IFI27, MYBPC2, PLCL2, ADAM28, ANPEP, ZSCAN18, IL15, TBC1D9, IGF1R, EVI2B, MCTP1, DICER1, PPP2R5C, DCTN4, CCR6, WDFY3, CA5B, FAM13B, KDM5B, ZNF165, SCN3A, HSPA2, SCYL2, RASAL1, ROCK2, BAZ2B, MX2, CD55, PRKACB, SERPINB8, ITGB1BP1, RAG2, SERPINB9, DLGAP2, KCNK3, SRPK2, CTSH, PRP4K, SLAMF1, SERHL2, JARID2, ALG13, STYK1, GZMH, ISG20, ZNF135, DOCK10, KLHL24, TLE1, ARMC8, NRTN, ZNF202, CD83, IL1B, GPR183, ID3, CD99, PTPRM, EIF4E, TGIF1, RUFY3, GBP1, RBM7, FASTKD4, C14orf132, SLC7A6, MEX3C, NDUFB7, NR3C1, LGMN, ELK3, ARHGEF7, H4C5, IFIH1, NFYA, UBR5, SKI, IFT57, HMGCR, OSBPL10, CD72, SERPINI1, SPRY1, NKG7, IQGAP2, CASK, CCDC92, CCL17, SRBD1, CAST, H1-0, TRIO, GH1, MYLIP, CAPN2, RABEP2, GZMB, ICAM2, XYLT1, GLDC, AMD1, PEG10, PAWR, HES1, PIK3C2A, PARP12, B4GALT6, BICRAL, SMAGP, WASHC4, LRRFIP1, MED17, ITGAM, NCF1, MGAT4A, UBXN1, ZNF91, SAV1, LTB, CD38, ZNF200, ZC3H7B, JAK1, LAIR1, TCF7L2, RETREG1, TES, MAL, C11orf21, MED13L, ID1, MXRA7, RYBP, KLHL20, UBA6, RECK, HS3ST1, TAGLN2, PSD3, TCL1A, CD58, GNA13, ATP2B1, LRRC8B, STX7, BTG3, TRMT13, IRF4, NPAT, ANXA4, HERC6, DYNLT3, RGS1, TLR1, CD1C, CD2AP, CR2, JAG1, EGR2, MX1, ASTE1, JCHAIN, BIRC3, ARHGAP12, CCND2, BCL11B, SETBP1, ZNF217, ZNF394, ZBTB20, EMP3, MME, GREB1, HLX, TYW2, NRN1, LAMTOR3, ATP10D, RIOX2, EGR3, TNFAIP8, NFATC1, HBP1, ABHD17B, IFI6, AGBL2, H1-2, AKAP11, BCL11A, MAP1LC3B, TMX4, KLRF1, BNIP3, KLHL9, IRS2, KLF7, UTP3, USPL1, SNIP1, NUP160, GBA3, IL6ST, WDR47, CRMP1, HLA-F, CCDC69, ZNF274, ANGPT2, STK26, CH25H, IL2RB, UBQLN2, GPR65, CBR3, GLS, GADD45B, ITK, SIAH2, ST6GAL1, ELP5, CR1, ZNF415, GRAMD1C, FAS, AASS, H2BC21, SS18, RORA, NELL1, AP5M1
